Paper: PMC6618905
Gene lists read by software from the paper's tables and supplementary files (Rummagene). Names were converted to human gene symbols, whatever the organism studied; row order is not kept.

Column: fimmu-10-01531.nxml--Gene_symbol
Caption: HGSCTG genomic hotspots. The details of HGSCTG locations in the hotspots are shown in **Table 1**  The genomic location of the host genes significantly correlated with T. gondii load (HGSCTG) in the HGSCTG hotspotsIRF7LOC102161205TCIRG1LOC100736864BATF2STIP1FAM111AUBE2L6LOC102161784LOC100737841LOC100523668GBP7GBP2GBP1LOC100622791SLA-3UBDTAP2TAP1PSMB9SLA-DMBSLA-DMAETV7PIM1
Genes (15): BATF2, ETV7, FAM111A, GBP1, GBP2, GBP7, IRF7, PIM1, PSMB9, STIP1, TAP1, TAP2, TCIRG1, UBD, UBE2L6

Column: Table_10.XLSX-Sheet1-Gene
Caption: alcohol. The relationship among 330 xenobiotic substances and DETs related to metabolism are shown (**Supplementary Table 10**)  Relationship between 330 xenobiotics and differentially expressed metabolism related genes  Click here for additional data file
Genes (10): ADH1C, ADH4, CYP1A1, CYP1A2, CYP2E1, CYP51A1, FMO1, GSTA1, NQO1, SULT2A1

Column: Table_3.XLSX-Brain_6_dpi_DEGs-Symbol
Caption: reads were obtained from each tissue sample and more than 32,000 transcripts were detected (**Supplementary Table 3**)  Differential expression profiles of transcripts across various tissues of the pigs  Click here for additional data file
Genes (109): AMBN, ANKRD22, APOBEC3F, ARHGAP15, ATP5MC1, BCL2L14, BLNK, C1QB, C1QC, C1R, C2, C3, C4A, CALHM6, CASP1, CCL2, CCL21, CCL8, CCR5, CD180, CD2, CD38, CD48, CD53, CEBPD, CIITA, CLIC2, CSF1, CTSS, CXCL10, CXCL9, DDX60, DTX3L, DYNLL1, EPSTI1, ERAP1, ETV7, FBP1, FCGR3B, FCRL3, GBP1, GBP2, GBP5, GBP6, GBP7, GIMAP4, GLIS2, GNG11, HAVCR1, HCK, IDO1, IFI30, IFI35, IFI44L, IFIT3, IFITM1, IFITM3, IL15RA, IL27, IRF1, IRF7, ISG20, ITGAE, JCHAIN, KMO, KYNU, LAP3, LCAT, MGST3, MT1A, NLRC5, NME2, NRGN, OAS2, PARP14, PDCD1LG2, PDYN, PSMB10, PSMB8, PSMB9, PSME1, PSME2, PTPRC, RHBDF2, RNASEL, RNF213, SCIN, SDF2L1, SELL, SIGLEC5, SLC14A1, SLC15A3, SLFN11, SOCS3, STAT1, STX11, TAP1, TAP2, TMEM140, TMEM156, TMEM176A, TNF, TNFSF10, TREM2, UBD, UBE2L6, UCMA, VSIG2, WARS1

Column: Table_3.XLSX-Brain_18_dpi_DEGs-Symbol
Genes (122): ACP5, ADORA2A, AMBN, ANKRD22, ARHGAP15, BGLAP, C1QA, C1QB, C1QC, C2, C3, CALB1, CALHM6, CCL5, CCL8, CCN1, CCR5, CD163, CD2, CD3E, CD48, CHODL, CIITA, COL1A1, COL1A2, COL3A1, CRABP1, CST7, CTSS, CTSW, CXCL10, CXCL16, CXCL9, CXCR3, CXCR6, DLX1, DLX2, DLX5, DYNLL1, ECEL1, ELOVL7, FBN2, FCGR3B, FCN2, FCRL3, FRMD7, GBP1, GBP7, GLIS2, GNAL, GNG13, GPR88, GRIN2C, HBB, IBSP, IRF1, IRF8, ISG20, JCHAIN, KCNK15, KMO, KRT31, KRT33B, KRT34, KRT81, KRT83, KRT84, LY86, LYZ, MDH2, MDK, MIA, MME, MMP13, MOBP, MOG, MT1A, NDST4, NDUFC2, NKG7, NLRC5, NMB, NPPA, NPR1, NTS, OLR1, OMP, P2RY13, PARP14, PBX3, PCP4L1, PDYN, PENK, PLA2G2D, PLP1, PPP1R1B, PRSS56, PSMB8, PSMB9, PTPRC, RAC2, RERG, RHBDF2, S100A12, SAMSN1, SCGN, SCIN, SCN4B, SIT1, SLAMF7, SLC5A7, SLCO5A1, STAT1, STX11, SYNDIG1L, SYT10, TAC1, TAP1, TNFSF10, TRH, TYROBP, UBD

Column: Table_3.XLSX-Liver_6_dpi_DEG-Symbol
Genes (276): AACS, ABHD5, ACAT2, ACOD1, ACOT12, ACSM2B, ACSS2, ADH4, ADM5, AGMO, AKR1C1, ALDH1B1, AMBN, ANGPTL3, ANGPTL7, ANKRD22, ANKRD55, AOC1, APOA4, APOA5, ARG2, ARRDC4, BATF2, BCL2L14, BCL2L15, BCL3, BLNK, BST1, BST2, BTG3, CA3, CALHM6, CASP1, CASP4, CBR3, CCDC116, CCL19, CCL4, CCL8, CCR1, CCR5, CD180, CD2, CD207, CD274, CD38, CD40, CELSR2, CIITA, CISH, CKAP4, CLDN15, CLDN4, CLIC2, CMBL, CRABP1, CRELD2, CSF1, CSF3R, CSRNP1, CXCL10, CXCL9, CYBB, CYP1A1, CYP1A2, CYP2E1, CYP51A1, CYP7A1, DCPS, DDX60, DERL3, DGAT2, DNAJC12, DRAM1, DTX3L, EBP, ECHDC1, ELOVL2, EMILIN2, ENPEP, ENPP6, EPHX1, EPHX2, EREG, ETV7, FADS1, FADS2, FAM89A, FAS, FASN, FCGR3B, FCRL3, FDFT1, FDPS, FEZ1, FKBP1B, FLYWCH2, FMO1, FMO5, FOXS1, FSTL3, FUNDC1, GABRQ, GALK1, GALP, GBA3, GBE1, GBP1, GBP2, GBP5, GBP6, GBP7, GCLC, GIMAP4, GLUL, GM2A, GNRHR, GSTA4, GZMA, GZMB, HAL, HAMP, HERC6, HMGCR, HMGCS1, HRG, HSD17B2, HSD17B7, HSD3B1, HSP90AA1, HSP90B1, HSPA5, HSPH1, HYOU1, ICAM1, IDO1, IFI30, IFNG, IGFBP1, IGFBP2, IL15, IL15RA, IL1R1, IL1R2, IL27, IL4R, IRF1, IRF7, ISG15, ISG20, ITGB3, ITIH4, JUNB, KLB, KLHDC8A, LAP3, LECT2, LGMN, LIN7A, LIPG, LITAF, LPCAT2, LRRN3, LY86, LY96, LYZ, ME1, ME2, MFSD2A, MIOX, MOXD1, MS4A7, MSMO1, MSR1, MUC13, MVK, MYCL, MYCN, NLRC5, NNMT, NQO1, NR0B1, NREP, NUB1, NUCB2, OLR1, P2RY6, PARP14, PBLD, PDCD1LG2, PDIA4, PEBP4, PGLYRP2, PHGDH, PHLDA1, PIM1, PKD1L3, PLA2G2D, PON3, PPA1, PSAT1, PSMB10, PSMB8, PSMB9, PSME2, PSTPIP2, PTGR1, PTGS2, RHBDF2, RHEBL1, RNF207, RNF213, S1PR3, SAA4, SBNO2, SCD, SCIMP, SDF2L1, SEC14L3, SELL, SERPINA6, SIGLEC14, SIGLEC5, SLAMF7, SLC15A2, SLC15A3, SLC22A7, SLC25A30, SLC25A48, SLC2A3, SLC2A6, SLC38A1, SLC5A6, SLFN11, SOAT2, SOCS1, SOCS3, SOD2, SQLE, STAT1, STAT3, STEAP4, STX11, STXBP1, SULT2A1, TAGAP, TAP1, TAP2, TEAD4, TECTB, TEX14, TFEC, TFRC, TKFC, TLNRD1, TM7SF2, TMEM156, TMEM158, TMEM205, TNF, TNFRSF11B, TNFSF10, TNFSF13B, TSPAN12, TSPAN13, TSPO, UBA7, UBD, UBE2L6, UGT2A1, VNN1, VSNL1, WHR1, YDJC, ZBP1, ZNFX1

Column: Table_3.XLSX-Liver_18_dpi_DEGs-Symbol
Genes (137): ALDH1B1, AMBN, AOC1, APOA4, ARG2, C1QB, CALHM6, CCL19, CCL3L1, CCL4, CCL5, CCR5, CD180, CD2, CD244, CD3E, CD5, CD53, CD8A, CISH, CRP, CSF3R, CST7, CTSW, CXCL10, CXCL9, CXCR6, CYBB, CYP1A1, DCPS, DOCK2, ELOVL2, EMILIN2, FAS, FASLG, FCGR3B, FCRL3, FKBP5, FOS, GABRQ, GBP1, GBP7, GDPD2, GIMAP4, GLI1, GLIS2, GLUL, GM2A, GPNMB, GSTA1, GZMA, GZMB, GZMK, HAL, HAVCR2, HMGCS2, IDO1, IFNG, IGFBP1, IL15RA, IL2RG, INHBB, INHBE, IP6K3, IRF1, ISG20, ITGB2, ITIH4, JCHAIN, JUNB, KIF1A, LAPTM5, LCK, LCN12, LITAF, LRRN3, LYZ, MDH2, MDK, MFSD2A, MUC13, MZB1, NEB, NKG7, NLRC5, NNMT, NPC1L1, NUCB2, PCK1, PDCD1LG2, PIM1, PKD1L3, PLA2G2D, PRF1, PSMB8, PSMB9, PTPRC, RAC2, S100G, SAA4, SASH3, SCGB1A1, SDF2L1, SDS, SELL, SELPLG, SERPINA1, SERPINE1, SFTPA1, SIGLEC5, SIK1, SIT1, SLAMF7, SLC13A5, SLC16A13, SLC2A3, SLC35A3, SLC38A1, SMPDL3A, SOCS3, STX11, SULT2A1, SYAP1, SYT13, TAP1, TCN1, TECTB, TFRC, TIMP1, TMEM176A, TNFRSF18, TNFSF13B, TSPO, TYROBP, UBD, UBE2L6, ZAP70

Column: Table_3.XLSX-Lung_6_dpi_DEGs-Symbol
Genes (113): ACOD1, ACTG2, ADH1C, ANKRD22, APLN, APOA1, ARHGEF2, BATF2, BCL2L14, BPIFB1, CALHM6, CALML4, CD14, CD180, CD274, CD38, CD79B, CES1, CHORDC1, CIITA, CKM, CLCA1, COL2A1, COL9A1, COL9A2, COMP, CRABP1, CRISP3, CXCL10, CXCL13, CXCL9, CYP1A1, CYTL1, DMBT1, DMKN, DTX3L, DYNLL1, DYNLT4, EGFL6, EIF3K, ETV7, F3, FBXO7, FCGBP, FLYWCH2, FXYD2, GBP1, GBP2, GBP5, GBP6, GBP7, GM2A, GPIHBP1, GRIFIN, HAVCR2, HK3, HSD17B2, HSP90AA1, HSPH1, IDO1, IGFBP3, IL15RA, IL27, IRF1, IRF7, ISG15, ISG20, KCNE5, KYNU, LAP3, LCN1, LPCAT2, LTF, MAMDC2, MATN1, MATN3, MDK, MSR1, MYOC, NMI, NREP, OLFM4, P2RY6, P4HA1, PADI2, PARP14, PDCD1LG2, PIM1, PLA2G2D, PSMB8, PSTPIP2, RBP1, RRAD, SAMHD1, SELL, SFTPB, SLAMF7, SLC2A6, SLFN11, STAT1, STX11, STXBP1, TAP1, TFEC, TMEM156, TMEM37, TNFSF10, TPPP, UBD, UBE2L6, VPREB3, WARS1, ZBTB16

Column: Table_3.XLSX-Lung_18_dpi_DEGs-Symbol
Genes (209): ACE, ACOD1, ADAM11, ADAMTS7, ADAMTS9, ADAMTSL2, ADRB1, AFAP1L1, AGR2, ALB, ALOX12, AMBN, AMBP, ANGPT1, AOC1, APOA2, APOC3, ATP6V1C2, BATF, BATF2, BPIFB2, C2, C4A, CALHM6, CCL11, CCL2, CCL4, CCL5, CCL8, CCN2, CCR2, CCR5, CD14, CD180, CD2, CD209, CD38, CD3E, CD3G, CD5, CD5L, CD72, CD8A, CD8B, CD96, CHI3L1, CHIA, CIITA, CLCA1, CLDN11, COL15A1, COL4A3, COL4A4, COL4A5, CRABP1, CRISP3, CST7, CTLA4, CTSB, CTSH, CTSW, CXCL10, CXCL9, CXCR3, CXCR6, CYB561, CYP1A1, DCSTAMP, EDN3, EFNB2, EGFL6, EGLN3, ELN, ETV7, FAIM2, FBP1, FCGBP, FCN2, FGA, FGF18, FKBP5, FNDC1, GABRP, GBP1, GBP2, GBP6, GBP7, GC, GCOM1, GLIS2, GPNMB, GZMA, GZMB, GZMK, GZMM, HK3, HMCN1, HMCN2, HRG, HSD17B2, ID4, IDO1, IFI30, IFNG, IGFBP3, IL15RA, IL27, IL2RB, INMT, IRF1, ISG20, KRT4, LAG3, LAMB2, LBP, LCK, LCN1, LGMN, LTBP4, LTF, MADCAM1, MDK, MS4A1, MS4A7, MSC, MYBPH, MZB1, NDUFC2, NKG7, NPPB, NREP, OLFM4, PGLYRP1, PLA2G2D, PLA2G5, PLA2G7, PLCD1, PLTP, PODN, PPA1, PPBP, PRF1, PRSS12, PSMB10, PSMB8, PSMB9, RBP5, RGS1, RIPPLY3, RTKN2, SAMHD1, SCD5, SCGB3A2, SCIN, SEMA3G, SEMA4A, SERPINB11, SERPINE1, SIT1, SLAMF7, SLC14A1, SLC2A5, SLC2A6, SLC4A5, SLC6A2, SLITRK2, SLPI, SMAD6, SOD2, SOX17, SPARCL1, SPOCK3, SPP1, STAT1, STC1, STX11, SYAP1, SYT15, TAP1, TCN1, TFF2, TGFB2, TGM1, THBD, TIMP1, TMEM100, TNC, TNFAIP6, TNFRSF18, TNFRSF4, TNFSF13B, TNP2, TREH, TREM2, TSPAN7, TTR, TYROBP, UBD, UBE2L6, UPK3B, VCAM1, VEGFC, VGLL3, VPREB3, WARS1, WIF1, WNK4, WNT11, WSCD2

Column: Table_3.XLSX-Spleen_6_dpi_DEGs-Symbol
Genes (218): ACOD1, ACP5, ACTG2, ACY1, ADGRA2, ADGRE1, ADIPOQ, ADM2, AFAP1L1, AICDA, ALAS2, ALOX12, ANKRD22, AOC1, APOBR, ARHGEF2, ARSD, ASNS, ATP5MC1, BAG3, BARX1, BATF2, BCL2L14, C1QTNF6, C2, C3AR1, CABP5, CACYBP, CALHM6, CALML4, CAPNS2, CASP1, CCL21, CCL8, CCR7, CD180, CD247, CD274, CD79B, CEACAM19, CENPE, CHAC1, CHORDC1, CIITA, CKB, CKS2, CLEC4F, CLEC4G, CMKLR2, COL1A2, COL21A1, COL25A1, COL6A6, COL7A1, COX6B1, CRABP1, CRTAM, CRYGS, CXCL10, CXCL12, CXCL13, CXCL9, CYP1A1, DAPL1, DES, DNAJA1, DNAJB1, DNASE1L3, DND1, DPEP2, DYNLL1, EEIG2, ETV5, ETV7, FABP3, FABP7, FADS3, FAM111B, FAM167A, FBXO7, FCER2, FGFR4, FKBP4, FLYWCH2, FMOD, FOS, FSCN1, GBP1, GBP2, GBP5, GBP6, GBP7, GIMAP2, GPBAR1, GPRIN1, GPX5, GZMM, HBB, HEBP1, HES1, HK3, HOPX, HSP90AA1, HSPA1A, HSPA4, HSPA8, HSPB7, HSPD1, HSPE1, HSPH1, HTRA3, IDO1, IFITM2, IFNG, IGDCC4, IGFBP5, IL15RA, IL27, INMT, IRF1, IRF7, ISG15, ISG20, ITIH3, KAZALD1, KCNE5, KCP, KDM4B, KIT, KLRG1, KYNU, LAP3, LIPG, LNX2, LTC4S, LYPD1, MADCAM1, MALL, MAMDC2, MDH2, MDK, MMP15, MMP3, MSC, MT1A, MXRA7, MYH11, NME2, NOD1, NREP, NTRK3, OLFML2A, OLR1, P4HA2, PARP14, PCTP, PDCD1LG2, PDZK1IP1, PGM5, PIK3IP1, PIM1, PLA2G2D, PLXDC1, PPA1, PPID, PRG3, PROCR, PSTPIP2, PTGDS, PTGER1, PTGES3, PTGS2, PTPN22, RAB33A, RGS18, RTN4R, RXFP1, SCARA5, SCN2B, SCNN1D, SDS, SEMA3G, SH3PXD2B, SLAMF9, SLC2A1, SLC2A6, SOCS1, SPAG17, STAB1, STAT1, STIP1, STX11, STXBP1, SULT1C4, SUSD2, SYNGR1, TAGLN, TAP1, TCF21, TFEC, TGFBI, TIE1, TMEFF2, TMEM151B, TMEM26, TMEM38A, TNFRSF21, TNFSF10, TNFSF13B, TRIM21, TSPAN33, TYRO3, UBD, UBE2L6, WARS1, WIPF3, WNT5B, XCL1

Column: Table_3.XLSX-Spleen_18_dpi_DEGs-Symbol
Genes (98): ACOD1, ACTG2, ADAMTS2, ADAMTS7, ADGRE1, ADGRG2, ANGPT1, ANGPTL7, ATP6V1B1, BATF, C1QTNF6, C2, C3AR1, CA1, CALHM6, CCL4, CCL5, CCR2, CCR5, CD5L, CD8A, CD8B, CLDN3, CLEC4G, CMKLR2, COL1A1, COL1A2, COL21A1, COL3A1, COL6A6, CSF3R, CXCL10, CXCL9, CXCR6, DUOX2, DYNLL1, ELN, EMILIN2, FNDC1, GBP1, GBP7, GLIS2, GPBAR1, GPNMB, GPR39, GZMA, GZMB, HK3, ID4, IDO1, IFNG, IL15RA, IL1R2, ISG20, KAZALD1, KCNE5, KCP, KLRK1, LAG3, LAMB2, LGALS3, LTBP4, LYPD1, LYZ, MALL, MAMDC2, MDH2, MDK, MMP3, MMP8, MRC1, MT1A, NDUFC2, NID2, NPY, NREP, OLR1, PADI4, PDCD1LG2, PLA2G2D, PSMB9, RGS5, RTN4R, S100A12, S100A8, SH3PXD2B, SLC4A1, SMPDL3A, SPAG17, SPARC, STAB1, STMN2, STX11, SYAP1, TDRD10, TGM1, UBD, VSIG4

Column: Table_3.XLSX-MLNs_6_dpi_DEGs-Symbol
Genes (131): ACOD1, ACTA2, ACTG2, ADAMTS2, ALOX12, ANKRD22, AOC1, APOA1, ATP1A2, BATF2, BCAM, BGN, C1QTNF6, CALHM6, CAV1, CCL11, CCN2, CD248, CHAC1, CKB, CLEC4G, CNN1, COL15A1, COL1A1, COL1A2, COL3A1, COL4A5, COL9A2, CPE, CRABP1, CRABP2, CRYM, CSF3R, CXCL10, CXCL9, CYP1A1, DES, DGAT2, DMPK, DSTN, EFHD1, ELN, ELOVL6, EPDR1, EPHA3, F2RL2, FAM180B, FASN, FBP1, FGF23, FLYWCH2, FRZB, GBP1, GBP2, GBP6, GBP7, HK3, HSP90AA1, HSPB7, HSPH1, HTRA3, IDO1, IFITM2, IFNG, IGF2, IGFBP6, IL15RA, IL22, IL27, INMT, ITGBL1, KANK1, KCNAB1, KCNMB1, LAP3, LGI4, LTBP4, LUM, MAMDC2, MDK, ME1, MFAP5, MGST3, MMP23B, MSRB3, MT1A, MUSTN1, MXRA7, MYH11, MYL9, MYOC, NOTCH3, NPTX1, NREP, NRIP2, NTRK3, PCSK1N, PENK, PI16, PLA2G2D, PLA2G5, PLIN4, PLP1, PLXDC1, PPP1R1A, PROCR, PSTPIP2, PTGS2, RGS5, RUVBL2, SCD, SDS, SEMA3G, SGCA, SLC14A1, SLC25A1, SLC25A34, SLC5A3, SPARCL1, STX11, STXBP1, TAGLN, TAP1, TFEC, TNFSF10, TRARG1, TTC36, UBD, VIP, VIPR2, WNT5B

Column: Table_3.XLSX-MLNs_18_dpi-Symbol
Genes (75): ACE2, ADGRE1, ADIPOQ, AGT, ALB, ALDH1L1, ALDOC, ANGPTL1, ANKRD22, APOL6, BCAM, C2, CA3, CCL23, CCR5, CD207, CDO1, COL1A1, COL1A2, COL3A1, CPE, CXCL9, CXCR6, CYP1A1, DCN, DGAT2, DPT, ELN, ELOVL6, F2RL2, FASN, FRZB, GLIS2, GPNMB, GZMB, HBB, HRG, ITGBL1, KERA, KLHL31, LGALS3, LUM, LYZ, MDH2, MDK, ME1, MMP9, MX1, MYOC, NDUFC2, NNAT, PC, PI15, PI16, PLIN1, PLIN4, PON3, PPP1R1A, PPP1R1B, RBP4, RETN, SCD, SFRP2, SGK2, SLC25A34, SLC36A2, SLIT1, SPARC, SYAP1, TCN1, TRARG1, TREM2, TTC36, TTR, TYROBP

Column: Table_9.XLSX-Sheet1-Gene_symbol
Caption: were significantly correlated with T. gondii loads. The details of HGSCTG are listed in **Supplementary Table 9**  Details of the host genes significantly correlated with T. gondii load (HGSCTG)  Click here for additional data file
Genes (102): ACOD1, ALPK1, ANKRD22, ATAD1, ATXN3, BATF2, BIRC3, BTF3, C3AR1, CACYBP, CALHM6, CAPNS2, CASP1, CASP4, CD180, CFAP53, CHORDC1, CIITA, CNDP2, CNNM4, COPE, CXCL10, DNAJB1, DNASE2, DTX3L, EIF3K, ETV7, FAM111A, FKBP4, FLYWCH2, FUNDC1, FXR1, GBP1, GBP2, GBP6, GBP7, GK5, GPBAR1, HAVCR2, HERC3, HK3, HSP90AA1, HSP90AB1, HSPA1A, HSPA4, HSPA8, IDO1, IFI35, IL15, IL15RA, IL27, IRF1, IRF7, ISG20, JAK2, KLF6, LAMP1, LAP3, LMAN2L, LPCAT2, MAD2L2, MFSD1, MRPL18, MTF1, NAGK, NBN, NME2, NMI, NUB1, P4HA1, PARP14, PARP9, PDCD1LG2, PDCD2, PET100, PIM1, PPID, PSMB9, PSME2, PTAFR, RHBDD1, RHBDF2, RNF19B, SIAH2, SLC25A28, SLC30A6, SLC5A3, SOCS1, STAT1, STIP1, STX11, TAP1, TAP2, TCIRG1, TFEC, TICAM2, TRIM13, TRIM21, UBD, UBE2D3, UBE2L6, WARS1

Column: Table_1.DOCX-0-Gene
Caption: as a control. The qRT-PCR oligonucleotide primers used in this study are described in **Supplementary Table 1**  Primers used for quantitative reverse transcriptase qRT-PCR assay to validate the RNA-seq data  Click here for additional data file
Genes (31): ACOD1, ACOT12, ACTG2, ADAMTS7, ANGPT1, ASNS, CASP4, CCL21, CCL5, CD79B, CMKLR2, COL1A1, CXCL12, CYP1A2, DCSTAMP, GAPDH, ID4, IFNG, IL10, IL1B, IL1R2, IL27, KLHDC8A, LAMB2, MYCL, SLPI, TAP1, TGFB2, TNFSF18, UBE2L6, ZBP1
